Paper: PMC6930412
Gene lists read by software from the paper's tables and supplementary files (Rummagene). Names were converted to human gene symbols, whatever the organism studied; row order is not kept.

Column: jcav11p0251.nxml--Unnamed_0
Caption: eight prognostic clinical indicators (age, sex, WBC count, mutation status and FAB classification) (p <0.**1**)  Multivariable analysis of six membrane protein genes in TCGA cohortOS CovariateAgeDNMT3ARUNX1FLT3-ITDMT-CYBWT1IDH2NPM1IDH1Total
Genes (7): MT-CYB, RUNX1, DNMT3A, WT1, IDH1, NPM1, IDH2
